Gene lists read by software from the paper's tables and supplementary files (Rummagene). Names were converted to human gene symbols, whatever the organism studied; row order is not kept.

Genes (17): ACBD3 ANXA2 B3GAT3 HMGB1 LRRC25 NAT10 NAT8 NSUN2 OSBP PCBP2 PPP1R15A PTBP1 RAB11A SLC35B2 SLC38A8 USP21 VPS25
Column: ijms-26-07992.nxml-Table_1-Step

Paper: PMC12386669
